Paper: PMC5558563
Source: Rummagene, which extracts columns of genes from supplementary tables. Genes are given as human symbols even where the study used another organism, and not in the table's order.

Column: thnov07p2704.nxml--Unnamed_5
Caption: urine concentrates of 215 human subjects. Comparing the T1D cohort with the HS cohort, **3**  Urinary proteins altered in abundance comparing T1D and Healthy Sibling CohortsProtein IDCOL12A1UMODSDC4FGFR2*^RNASE2*#CD44TNCBCAN^INAFM2GPRC5BCD320^FN1AMY2A*PTPRN*MUC1
Genes (12): SDC4, INAFM2, GPRC5B, FGFR2, BCAN, TNC, CD44, COL12A1, CD320, FN1, MUC1, UMOD
